Paper: PMC9986671 (part 57 of 57)
Source: Rummagene, which extracts columns of genes from supplementary tables. Genes are given as human symbols even where the study used another organism, and not in the table's order.

Column: 41598_2023_30892_MOESM3_ESM.xlsx-GSE140829-Unnamed_322
Caption: infection (Fig. 1a and Supplementary 1). Pathway Analysis of upregulated genes showed AGE-RAGE and p5**3**  Supplementary Information 3
Genes (8): AGGF1 DDX55 DPP3 DPP8 HIGD1A IFT38 RAB1B RPL30

Column: 41598_2023_30892_MOESM3_ESM.xlsx-GSE140829-Unnamed_323
Caption: infection (Fig. 1a and Supplementary 1). Pathway Analysis of upregulated genes showed AGE-RAGE and p5**3**  Supplementary Information 3
Genes (8): DHRS7B DPP9 LMF2 MARK3 NUP37 TBC1D2 ZFAND3 ZNF174

Column: 41598_2023_30892_MOESM3_ESM.xlsx-GSE140829-Unnamed_324
Caption: infection (Fig. 1a and Supplementary 1). Pathway Analysis of upregulated genes showed AGE-RAGE and p5**3**  Supplementary Information 3
Genes (8): ANKZF1 CREB1 MARK3 POLR2A RPL32 RPL4 UBE2F ZFAND1

Column: 41598_2023_30892_MOESM3_ESM.xlsx-GSE140829-Unnamed_325
Caption: infection (Fig. 1a and Supplementary 1). Pathway Analysis of upregulated genes showed AGE-RAGE and p5**3**  Supplementary Information 3
Genes (8): ARHGAP26 ATG4B COX6B1 GLE1 HAUS8 RPL5 TMEM115 UBE2C

Column: 41598_2023_30892_MOESM3_ESM.xlsx-GSE140829-Unnamed_326
Caption: infection (Fig. 1a and Supplementary 1). Pathway Analysis of upregulated genes showed AGE-RAGE and p5**3**  Supplementary Information 3
Genes (8): ACBD3 CCDC77 DDX5 NR4A2 RBM23 RNF115 RPL30 UBE2W

Column: 41598_2023_30892_MOESM3_ESM.xlsx-GSE140829-Unnamed_327
Caption: infection (Fig. 1a and Supplementary 1). Pathway Analysis of upregulated genes showed AGE-RAGE and p5**3**  Supplementary Information 3
Genes (8): CLP1 CYP4V2 DDX23 HIGD1A NFKBIB PINX1 POLR2H RPL32

Column: 41598_2023_30892_MOESM3_ESM.xlsx-GSE140829-Unnamed_328
Caption: infection (Fig. 1a and Supplementary 1). Pathway Analysis of upregulated genes showed AGE-RAGE and p5**3**  Supplementary Information 3
Genes (8): ADSS2 AURKA DHTKD1 MIGA2 POLDIP3 RPL36 RTTN TBC1D14

Column: 41598_2023_30892_MOESM3_ESM.xlsx-GSE140829-Unnamed_329
Caption: infection (Fig. 1a and Supplementary 1). Pathway Analysis of upregulated genes showed AGE-RAGE and p5**3**  Supplementary Information 3
Genes (8): ABCF2 DAPK3 GET4 HMGCL POLR2L RPL35 SGTA UBE2W

Column: 41598_2023_30892_MOESM3_ESM.xlsx-GSE140829-Unnamed_330
Caption: infection (Fig. 1a and Supplementary 1). Pathway Analysis of upregulated genes showed AGE-RAGE and p5**3**  Supplementary Information 3
Genes (8): BIN3 CLN3 DAPK3 GNB2 IDH3G RER1 RWDD1 SCLY

Column: 41598_2023_30892_MOESM3_ESM.xlsx-GSE140829-Unnamed_331
Caption: infection (Fig. 1a and Supplementary 1). Pathway Analysis of upregulated genes showed AGE-RAGE and p5**3**  Supplementary Information 3
Genes (7): AGPAT1 CCDC59 MIGA2 RPL22 RPL29 TAF15 WTAP

Column: 41598_2023_30892_MOESM3_ESM.xlsx-GSE140829-Unnamed_332
Caption: infection (Fig. 1a and Supplementary 1). Pathway Analysis of upregulated genes showed AGE-RAGE and p5**3**  Supplementary Information 3
Genes (7): ANKHD1-EIF4EBP3 ATP6V1B2 BAD PANK2 RNF4 TAF6 ZNF143

Column: 41598_2023_30892_MOESM3_ESM.xlsx-GSE140829-Unnamed_333
Caption: infection (Fig. 1a and Supplementary 1). Pathway Analysis of upregulated genes showed AGE-RAGE and p5**3**  Supplementary Information 3
Genes (7): ADD1 FRAT1 GNB1L POLM R3HDM1 RPL29 RPL41

Column: 41598_2023_30892_MOESM3_ESM.xlsx-GSE140829-Unnamed_334
Caption: infection (Fig. 1a and Supplementary 1). Pathway Analysis of upregulated genes showed AGE-RAGE and p5**3**  Supplementary Information 3
Genes (6): NAP1L4 OTUB1 RPL18A RPL4 TRIM4 ZNF143

Column: 41598_2023_30892_MOESM3_ESM.xlsx-GSE140829-Unnamed_335
Caption: infection (Fig. 1a and Supplementary 1). Pathway Analysis of upregulated genes showed AGE-RAGE and p5**3**  Supplementary Information 3
Genes (7): HNRNPR IMPA1 LONP1 RNF4 RPL41 RPL5 SCD

Column: 41598_2023_30892_MOESM3_ESM.xlsx-GSE140829-Unnamed_336
Caption: infection (Fig. 1a and Supplementary 1). Pathway Analysis of upregulated genes showed AGE-RAGE and p5**3**  Supplementary Information 3
Genes (7): CDK5RAP2 DENR RPL30 SCLY SF3B4 ST13 TRA2B

Column: 41598_2023_30892_MOESM3_ESM.xlsx-GSE140829-Unnamed_338
Caption: infection (Fig. 1a and Supplementary 1). Pathway Analysis of upregulated genes showed AGE-RAGE and p5**3**  Supplementary Information 3
Genes (6): CTDP1 GTPBP4 HNRNPR POR RPL36 TRIP6

Column: 41598_2023_30892_MOESM3_ESM.xlsx-GSE140829-Unnamed_339
Caption: infection (Fig. 1a and Supplementary 1). Pathway Analysis of upregulated genes showed AGE-RAGE and p5**3**  Supplementary Information 3
Genes (6): DUS1L NAIF1 PHAX RPL12 RPL22 SLC44A1

Column: 41598_2023_30892_MOESM3_ESM.xlsx-GSE140829-Unnamed_340
Caption: infection (Fig. 1a and Supplementary 1). Pathway Analysis of upregulated genes showed AGE-RAGE and p5**3**  Supplementary Information 3
Genes (6): ADK ANKHD1-EIF4EBP3 BCLAF1 CHMP1A GPATCH3 HMOX2

Column: 41598_2023_30892_MOESM3_ESM.xlsx-GSE140829-Unnamed_341
Caption: infection (Fig. 1a and Supplementary 1). Pathway Analysis of upregulated genes showed AGE-RAGE and p5**3**  Supplementary Information 3
Genes (6): DDX17 DSTYK HNRNPH1 KIAA0319L SF3A1 SNAI3

Column: 41598_2023_30892_MOESM3_ESM.xlsx-GSE140829-Unnamed_342
Caption: infection (Fig. 1a and Supplementary 1). Pathway Analysis of upregulated genes showed AGE-RAGE and p5**3**  Supplementary Information 3
Genes (6): ANXA6 GTPBP1 METTL9 NFATC3 RIOK3 ZNF143

Column: 41598_2023_30892_MOESM3_ESM.xlsx-GSE140829-Unnamed_343
Caption: infection (Fig. 1a and Supplementary 1). Pathway Analysis of upregulated genes showed AGE-RAGE and p5**3**  Supplementary Information 3
Genes (6): EHD4 ERP44 GTPBP4 PALS1 RPL41 SF3B4

Column: 41598_2023_30892_MOESM3_ESM.xlsx-GSE140829-Unnamed_344
Caption: infection (Fig. 1a and Supplementary 1). Pathway Analysis of upregulated genes showed AGE-RAGE and p5**3**  Supplementary Information 3
Genes (6): CTDP1 HNRNPF INO80 LRPAP1 RAB11B TM9SF1

Column: 41598_2023_30892_MOESM3_ESM.xlsx-GSE140829-Unnamed_345
Caption: infection (Fig. 1a and Supplementary 1). Pathway Analysis of upregulated genes showed AGE-RAGE and p5**3**  Supplementary Information 3
Genes (6): ATG2A CWC27 CYLD IRF2BP2 MAEA RPL12

Column: 41598_2023_30892_MOESM3_ESM.xlsx-GSE140829-Unnamed_346
Caption: infection (Fig. 1a and Supplementary 1). Pathway Analysis of upregulated genes showed AGE-RAGE and p5**3**  Supplementary Information 3
Genes (6): BCLAF1 EHD4 FHIP1B HCFC1R1 HNRNPC NAGLU

Column: 41598_2023_30892_MOESM3_ESM.xlsx-GSE140829-Unnamed_347
Caption: infection (Fig. 1a and Supplementary 1). Pathway Analysis of upregulated genes showed AGE-RAGE and p5**3**  Supplementary Information 3
Genes (6): AIFM1 C1RL HNRNPF RPS2 RPS6 SLC68A1

Column: 41598_2023_30892_MOESM3_ESM.xlsx-GSE140829-Unnamed_348
Caption: infection (Fig. 1a and Supplementary 1). Pathway Analysis of upregulated genes showed AGE-RAGE and p5**3**  Supplementary Information 3
Genes (5): ATG2A COQ10B DSTYK PRPF6 SF3A1

Column: 41598_2023_30892_MOESM3_ESM.xlsx-GSE140829-Unnamed_349
Caption: infection (Fig. 1a and Supplementary 1). Pathway Analysis of upregulated genes showed AGE-RAGE and p5**3**  Supplementary Information 3
Genes (6): BEST1 GRN HNRNPC POU2F1 SF3B4 ZNF548

Column: 41598_2023_30892_MOESM3_ESM.xlsx-GSE140829-Unnamed_350
Caption: infection (Fig. 1a and Supplementary 1). Pathway Analysis of upregulated genes showed AGE-RAGE and p5**3**  Supplementary Information 3
Genes (6): ANKRD10 FARSA IDH2 NSD3 RPL12 TM7SF2

Column: 41598_2023_30892_MOESM3_ESM.xlsx-GSE140829-Unnamed_351
Caption: infection (Fig. 1a and Supplementary 1). Pathway Analysis of upregulated genes showed AGE-RAGE and p5**3**  Supplementary Information 3
Genes (6): BCLAF1 COQ10B GPR108 HMGN2 PI4KA RPS8

Column: 41598_2023_30892_MOESM3_ESM.xlsx-GSE140829-Unnamed_352
Caption: infection (Fig. 1a and Supplementary 1). Pathway Analysis of upregulated genes showed AGE-RAGE and p5**3**  Supplementary Information 3
Genes (6): ATP5MC2 CHERP HADHB RPS2 RPS6 SLC39A1

Column: 41598_2023_30892_MOESM3_ESM.xlsx-GSE140829-Unnamed_353
Caption: infection (Fig. 1a and Supplementary 1). Pathway Analysis of upregulated genes showed AGE-RAGE and p5**3**  Supplementary Information 3
Genes (6): NSA2 PPP2R5E SF3A1 SLC39A3 TADA3 ZNF548

Column: 41598_2023_30892_MOESM3_ESM.xlsx-GSE140829-Unnamed_354
Caption: infection (Fig. 1a and Supplementary 1). Pathway Analysis of upregulated genes showed AGE-RAGE and p5**3**  Supplementary Information 3
Genes (6): MAFF NCOR1 RARS2 RASA2 SRP68 TRADD

Column: 41598_2023_30892_MOESM3_ESM.xlsx-GSE140829-Unnamed_355
Caption: infection (Fig. 1a and Supplementary 1). Pathway Analysis of upregulated genes showed AGE-RAGE and p5**3**  Supplementary Information 3
Genes (6): DHFR2 GLYCTK TADA3 TLE3 VAC14 ZNFX1

Column: 41598_2023_30892_MOESM3_ESM.xlsx-GSE140829-Unnamed_356
Caption: infection (Fig. 1a and Supplementary 1). Pathway Analysis of upregulated genes showed AGE-RAGE and p5**3**  Supplementary Information 3
Genes (6): CLSTN1 DHCR7 ELAC2 GSS JPT1 VRK3

Column: 41598_2023_30892_MOESM3_ESM.xlsx-GSE140829-Unnamed_357
Caption: infection (Fig. 1a and Supplementary 1). Pathway Analysis of upregulated genes showed AGE-RAGE and p5**3**  Supplementary Information 3
Genes (6): ABHD12 CDK2AP2 DHFR2 PGD RPL10A YDJC

Column: 41598_2023_30892_MOESM3_ESM.xlsx-GSE140829-Unnamed_358
Caption: infection (Fig. 1a and Supplementary 1). Pathway Analysis of upregulated genes showed AGE-RAGE and p5**3**  Supplementary Information 3
Genes (5): CHIC2 COASY MAEA NRBP1 SNRNP35

Column: 41598_2023_30892_MOESM3_ESM.xlsx-GSE140829-Unnamed_359
Caption: infection (Fig. 1a and Supplementary 1). Pathway Analysis of upregulated genes showed AGE-RAGE and p5**3**  Supplementary Information 3
Genes (6): COASY PPTC7 PSMD2 SLC39A1 STAMBP TRAF7

Column: 41598_2023_30892_MOESM3_ESM.xlsx-GSE140829-Unnamed_360
Caption: infection (Fig. 1a and Supplementary 1). Pathway Analysis of upregulated genes showed AGE-RAGE and p5**3**  Supplementary Information 3
Genes (5): RARS2 RPS8 SNRPC TRAF6 TRAF7

Column: 41598_2023_30892_MOESM3_ESM.xlsx-GSE140829-Unnamed_361
Caption: infection (Fig. 1a and Supplementary 1). Pathway Analysis of upregulated genes showed AGE-RAGE and p5**3**  Supplementary Information 3
Genes (6): GLYR1 RAB2A RFX1 RNF38 SNRPA SNRPA1

Column: 41598_2023_30892_MOESM3_ESM.xlsx-GSE140829-Unnamed_362
Caption: infection (Fig. 1a and Supplementary 1). Pathway Analysis of upregulated genes showed AGE-RAGE and p5**3**  Supplementary Information 3
Genes (6): ABHD5 CSNK1G1 PSME3 REPIN1 RNF38 TLE3

Column: 41598_2023_30892_MOESM3_ESM.xlsx-GSE140829-Unnamed_363
Caption: infection (Fig. 1a and Supplementary 1). Pathway Analysis of upregulated genes showed AGE-RAGE and p5**3**  Supplementary Information 3
Genes (5): GLMN PGD PSME1 RAB5C RBBP4

Column: 41598_2023_30892_MOESM3_ESM.xlsx-GSE140829-Unnamed_364
Caption: infection (Fig. 1a and Supplementary 1). Pathway Analysis of upregulated genes showed AGE-RAGE and p5**3**  Supplementary Information 3
Genes (6): ADRM1 CCDC25 LSM1 NRBP1 SNRPB2 ZNF277

Column: 41598_2023_30892_MOESM3_ESM.xlsx-GSE140829-Unnamed_365
Caption: infection (Fig. 1a and Supplementary 1). Pathway Analysis of upregulated genes showed AGE-RAGE and p5**3**  Supplementary Information 3
Genes (6): BTBD7 FLII MRPS18C NADSYN1 POLR3GL SNRPC

Column: 41598_2023_30892_MOESM3_ESM.xlsx-GSE140829-Unnamed_366
Caption: infection (Fig. 1a and Supplementary 1). Pathway Analysis of upregulated genes showed AGE-RAGE and p5**3**  Supplementary Information 3
Genes (6): MYNN NSFL1C SEC16A SNRPA XRN1 ZFPL1

Column: 41598_2023_30892_MOESM3_ESM.xlsx-GSE140829-Unnamed_367
Caption: infection (Fig. 1a and Supplementary 1). Pathway Analysis of upregulated genes showed AGE-RAGE and p5**3**  Supplementary Information 3
Genes (5): CCDC14 CNOT3 PFN1 RECQL SEC16A

Column: 41598_2023_30892_MOESM3_ESM.xlsx-GSE140829-Unnamed_368
Caption: infection (Fig. 1a and Supplementary 1). Pathway Analysis of upregulated genes showed AGE-RAGE and p5**3**  Supplementary Information 3
Genes (6): CCDC14 H3C12 MRPL42 MRPS18C NAGPA WDR1

Column: 41598_2023_30892_MOESM3_ESM.xlsx-GSE140829-Unnamed_369
Caption: infection (Fig. 1a and Supplementary 1). Pathway Analysis of upregulated genes showed AGE-RAGE and p5**3**  Supplementary Information 3
Genes (6): CEP164 DCAF15 NKRF PFN1 PHKB TMTC4

Column: 41598_2023_30892_MOESM3_ESM.xlsx-GSE140829-Unnamed_370
Caption: infection (Fig. 1a and Supplementary 1). Pathway Analysis of upregulated genes showed AGE-RAGE and p5**3**  Supplementary Information 3
Genes (5): AMD1 DGUOK RBBP4 TMEM42 TRAPPC9

Column: 41598_2023_30892_MOESM3_ESM.xlsx-GSE140829-Unnamed_371
Caption: infection (Fig. 1a and Supplementary 1). Pathway Analysis of upregulated genes showed AGE-RAGE and p5**3**  Supplementary Information 3
Genes (6): HMGCS1 HTT PTDSS2 RNF26 VPS8 WDR1

Column: 41598_2023_30892_MOESM3_ESM.xlsx-GSE140829-Unnamed_372
Caption: infection (Fig. 1a and Supplementary 1). Pathway Analysis of upregulated genes showed AGE-RAGE and p5**3**  Supplementary Information 3
Genes (6): AMD1 BANP FADD MRPL55 PNRC2 POLR1E

Column: 41598_2023_30892_MOESM3_ESM.xlsx-GSE140829-Unnamed_374
Caption: infection (Fig. 1a and Supplementary 1). Pathway Analysis of upregulated genes showed AGE-RAGE and p5**3**  Supplementary Information 3
Genes (5): CLPTM1 H4C8 MRPS18C NSL1 RNGTT

Column: 41598_2023_30892_MOESM3_ESM.xlsx-GSE140829-Unnamed_375
Caption: infection (Fig. 1a and Supplementary 1). Pathway Analysis of upregulated genes showed AGE-RAGE and p5**3**  Supplementary Information 3
Genes (5): H4C3 IDH3G JMJD6 LMF2 NKTR

Column: 41598_2023_30892_MOESM3_ESM.xlsx-GSE140829-Unnamed_376
Caption: infection (Fig. 1a and Supplementary 1). Pathway Analysis of upregulated genes showed AGE-RAGE and p5**3**  Supplementary Information 3
Genes (6): BANP HINT3 PANK2 POLR2A WASHC2C YY1

Column: 41598_2023_30892_MOESM3_ESM.xlsx-GSE140829-Unnamed_377
Caption: infection (Fig. 1a and Supplementary 1). Pathway Analysis of upregulated genes showed AGE-RAGE and p5**3**  Supplementary Information 3
Genes (5): HAUS8 PRMT5 PRMT7 RPL18A SH3GLB1

Column: 41598_2023_30892_MOESM3_ESM.xlsx-GSE140829-Unnamed_378
Caption: infection (Fig. 1a and Supplementary 1). Pathway Analysis of upregulated genes showed AGE-RAGE and p5**3**  Supplementary Information 3
Genes (6): CAMLG CCDC77 GOT2 PRMT3 SIAH1 SUCLG2

Column: 41598_2023_30892_MOESM3_ESM.xlsx-GSE140829-Unnamed_379
Caption: infection (Fig. 1a and Supplementary 1). Pathway Analysis of upregulated genes showed AGE-RAGE and p5**3**  Supplementary Information 3
Genes (5): NFKB2 POLR2H RHOQ TLN1 TOMM7

Column: 41598_2023_30892_MOESM3_ESM.xlsx-GSE140829-Unnamed_380
Caption: infection (Fig. 1a and Supplementary 1). Pathway Analysis of upregulated genes showed AGE-RAGE and p5**3**  Supplementary Information 3
Genes (6): ADSS2 GDI1 PRPF31 RBM15B TMEM11 ZNHIT3

Column: 41598_2023_30892_MOESM3_ESM.xlsx-GSE140829-Unnamed_381
Caption: infection (Fig. 1a and Supplementary 1). Pathway Analysis of upregulated genes showed AGE-RAGE and p5**3**  Supplementary Information 3
Genes (6): C2CD2L HINT3 NFE2L1 POLR2L PRPF31 TOMM6

Column: 41598_2023_30892_MOESM3_ESM.xlsx-GSE140829-Unnamed_382
Caption: infection (Fig. 1a and Supplementary 1). Pathway Analysis of upregulated genes showed AGE-RAGE and p5**3**  Supplementary Information 3
Genes (6): ARID4A CCDC59 CITED4 NKIRAS2 RAB3GAP1 SLC25A3

Column: 41598_2023_30892_MOESM3_ESM.xlsx-GSE140829-Unnamed_383
Caption: infection (Fig. 1a and Supplementary 1). Pathway Analysis of upregulated genes showed AGE-RAGE and p5**3**  Supplementary Information 3
Genes (6): EFTUD2 NCK1 PRMT5 RPL18A TOMM6 UBTD1

Column: 41598_2023_30892_MOESM3_ESM.xlsx-GSE140829-Unnamed_384
Caption: infection (Fig. 1a and Supplementary 1). Pathway Analysis of upregulated genes showed AGE-RAGE and p5**3**  Supplementary Information 3
Genes (6): ANGEL2 ARID4A DENR METTL9 PRMT7 SEC22C

Column: 41598_2023_30892_MOESM3_ESM.xlsx-GSE140829-Unnamed_385
Caption: infection (Fig. 1a and Supplementary 1). Pathway Analysis of upregulated genes showed AGE-RAGE and p5**3**  Supplementary Information 3
Genes (6): CAMLG NUCKS1 PALS1 POR PPM1G TSC2

Column: 41598_2023_30892_MOESM3_ESM.xlsx-GSE140829-Unnamed_386
Caption: infection (Fig. 1a and Supplementary 1). Pathway Analysis of upregulated genes showed AGE-RAGE and p5**3**  Supplementary Information 3
Genes (6): ARID4B DPM1 RAB11B RBM12B TP53INP2 UGCG

Column: 41598_2023_30892_MOESM3_ESM.xlsx-GSE140829-Unnamed_387
Caption: infection (Fig. 1a and Supplementary 1). Pathway Analysis of upregulated genes showed AGE-RAGE and p5**3**  Supplementary Information 3
Genes (6): COTL1 DPP3 MBOAT7 RBM15B TOMM20 ZRANB2

Column: 41598_2023_30892_MOESM3_ESM.xlsx-GSE140829-Unnamed_388
Caption: infection (Fig. 1a and Supplementary 1). Pathway Analysis of upregulated genes showed AGE-RAGE and p5**3**  Supplementary Information 3
Genes (6): CBX8 CUX1 DPP8 EFTUD2 PTPN6 SLC44A1

Column: 41598_2023_30892_MOESM3_ESM.xlsx-GSE140829-Unnamed_389
Caption: infection (Fig. 1a and Supplementary 1). Pathway Analysis of upregulated genes showed AGE-RAGE and p5**3**  Supplementary Information 3
Genes (6): CCM2 CWC15 DPM1 DPP9 RANBP3 SRA1

Column: 41598_2023_30892_MOESM3_ESM.xlsx-GSE140829-Unnamed_390
Caption: infection (Fig. 1a and Supplementary 1). Pathway Analysis of upregulated genes showed AGE-RAGE and p5**3**  Supplementary Information 3
Genes (6): ATP6V1H DPP3 DYNLRB1 SEC24C TRIP11 XPO4

Column: 41598_2023_30892_MOESM3_ESM.xlsx-GSE140829-Unnamed_391
Caption: infection (Fig. 1a and Supplementary 1). Pathway Analysis of upregulated genes showed AGE-RAGE and p5**3**  Supplementary Information 3
Genes (6): DPP8 MARK2 PPP2R5E RAB3GAP1 TMEM41A TOP3A

Column: 41598_2023_30892_MOESM3_ESM.xlsx-GSE140829-Unnamed_392
Caption: infection (Fig. 1a and Supplementary 1). Pathway Analysis of upregulated genes showed AGE-RAGE and p5**3**  Supplementary Information 3
Genes (6): CASP2 DPP9 HNRNPH1 NR4A2 TMEM41B TOMM6

Column: 41598_2023_30892_MOESM3_ESM.xlsx-GSE140829-Unnamed_393
Caption: infection (Fig. 1a and Supplementary 1). Pathway Analysis of upregulated genes showed AGE-RAGE and p5**3**  Supplementary Information 3
Genes (6): ARHGAP26 ARID4A CSTB PPP2R5D SEC63 TMEM115

Column: 41598_2023_30892_MOESM3_ESM.xlsx-GSE140829-Unnamed_394
Caption: infection (Fig. 1a and Supplementary 1). Pathway Analysis of upregulated genes showed AGE-RAGE and p5**3**  Supplementary Information 3
Genes (6): MYH9 NEMP1 NFKBIB NR4A2 NUCKS1 UBTD1

Column: 41598_2023_30892_MOESM3_ESM.xlsx-GSE140829-Unnamed_395
Caption: infection (Fig. 1a and Supplementary 1). Pathway Analysis of upregulated genes showed AGE-RAGE and p5**3**  Supplementary Information 3
Genes (6): ARID4B ATP5ME METTL9 NFKBIB SLC38A12 UGP2

Column: 41598_2023_30892_MOESM3_ESM.xlsx-GSE140829-Unnamed_396
Caption: infection (Fig. 1a and Supplementary 1). Pathway Analysis of upregulated genes showed AGE-RAGE and p5**3**  Supplementary Information 3
Genes (6): ABCD1 ANGEL2 CWC27 HLX TRNAU1AP TSPAN4

Column: 41598_2023_30892_MOESM3_ESM.xlsx-GSE140829-Unnamed_397
Caption: infection (Fig. 1a and Supplementary 1). Pathway Analysis of upregulated genes showed AGE-RAGE and p5**3**  Supplementary Information 3
Genes (6): CTSA KDM4B SINHCAF TATDN3 TRNAU1AP TSC2

Column: 41598_2023_30892_MOESM3_ESM.xlsx-GSE140829-Unnamed_398
Caption: infection (Fig. 1a and Supplementary 1). Pathway Analysis of upregulated genes showed AGE-RAGE and p5**3**  Supplementary Information 3
Genes (6): ACER3 CAMK2D CHMP6 JPT1 KCTD2 POU2F1

Column: 41598_2023_30892_MOESM3_ESM.xlsx-GSE140829-Unnamed_399
Caption: infection (Fig. 1a and Supplementary 1). Pathway Analysis of upregulated genes showed AGE-RAGE and p5**3**  Supplementary Information 3
Genes (6): CBX3 DPM1 KIF1B MTIF3 POLDIP3 TOMM70

Column: 41598_2023_30892_MOESM3_ESM.xlsx-GSE140829-Unnamed_400
Caption: infection (Fig. 1a and Supplementary 1). Pathway Analysis of upregulated genes showed AGE-RAGE and p5**3**  Supplementary Information 3
Genes (5): CDK2AP2 EXOSC4 MARK3 RHBDD1 RWDD1

Column: 41598_2023_30892_MOESM3_ESM.xlsx-GSE140829-Unnamed_401
Caption: infection (Fig. 1a and Supplementary 1). Pathway Analysis of upregulated genes showed AGE-RAGE and p5**3**  Supplementary Information 3
Genes (6): CCT7 CLASP1 CWC15 MARK2 RFX2 WTAP

Column: 41598_2023_30892_MOESM3_ESM.xlsx-GSE140829-Unnamed_402
Caption: infection (Fig. 1a and Supplementary 1). Pathway Analysis of upregulated genes showed AGE-RAGE and p5**3**  Supplementary Information 3
Genes (6): ACBD3 ARID3A BAD CCT5 KDM5C RFX1

Column: 41598_2023_30892_MOESM3_ESM.xlsx-GSE140829-Unnamed_403
Caption: infection (Fig. 1a and Supplementary 1). Pathway Analysis of upregulated genes showed AGE-RAGE and p5**3**  Supplementary Information 3
Genes (5): ATP5MC2 DTNBP1 MIB2 NFKBIB ZNF277
